Paper: PMC9306798 (part 3 of 3)
Source: Rummagene, which extracts columns of genes from supplementary tables. Genes are given as human symbols even where the study used another organism, and not in the table's order.

Column: MDS-37-1004-s004.xlsx-A-SUPPL_TABLE_1A_Proteins_detected_in_the_study_Quantitative_measures_of_L2PD_and_control_samples_expressed_as_Log2; MDS-37-1004-s009.xlsx-A-SUPPL_TABLE_2A_Proteins_detected_in_the_study_Quantitative_measures_ofm_L2NMC_and_control_samples_expressed_as_Log2; MDS-37-1004-s001.xlsx-A-SUPPL_TABLE_5A_Proteins_detected_in_the_study_Quantitative_measures_of_L2NMC_L2PD_and_controls_expressed_as_Log2; MDS-37-1004-s005.xlsx-A-SUPPL_TABLE_4A_Proteins_detected_in_the_study_Quantitative_measures_of_L2PD_and_L2NMC_samples_expressed_as_Log2
Caption: all comparisons (107 DEPs; 85 phospho‐sites from 56 DPPs) (Fig. 2A; Supporting Information Tables **S1–S4**)  Table S1  Click here for additional data file
Genes (2349): AARS1, ABCC4, ABCD3, ABCE1, ABCF1, ABHD10, ABHD11, ABHD14B, ABHD16A, ABI1, ABRACL, ABRAXAS2, ACAA2, ACAD9, ACADM, ACADS, ACADSB, ACADVL, ACAP1, ACAP2, ACAT1, ACAT2, ACBD3, ACIN1, ACLY, ACO1, ACO2, ACOT13, ACOT2, ACOT7, ACOT9, ACOX1, ACP1, ACSF3, ACSL1, ACSL4, ACSL5, ACSS1, ACSS2, ACTBL2, ACTL6A, ACTN1, ACTN4, ACTR10, ACTR1A, ACTR2, ACTR3, ADA, ADA2, ADAM10, ADAR, ADCY6, ADD1, ADD3, ADH5, ADISSP, ADK, ADPRH, ADRM1, ADSL, ADSS2, AFG3L2, AGA, AGAP2, AGFG1, AGK, AGL, AGPS, AGTRAP, AHCY, AHCYL1, AHNAK, AHSA1, AHSG, AIF1, AIFM1, AIMP1, AIMP2, AIP, AK1, AK2, AK3, AKAP13, AKAP19, AKR1A1, AKR1B1, AKR7A2, AKT2, ALAD, ALDH16A1, ALDH1A1, ALDH1B1, ALDH2, ALDH3A2, ALDH4A1, ALDH6A1, ALDH9A1, ALDOA, ALDOC, ALG1, ALOX12, ALOX5AP, ALYREF, AMBP, AMPD2, AMPD3, ANK1, ANKFY1, ANKRD13A, ANKRD44, ANO10, ANO6, ANP32A, ANP32B, ANP32E, ANXA1, ANXA11, ANXA2, ANXA3, ANXA4, ANXA5, ANXA6, ANXA7, AP1B1, AP1G1, AP1M1, AP1S1, AP1S2, AP2A1, AP2A2, AP2B1, AP2M1, AP3B1, AP3D1, AP3M1, APBB1IP, APEH, APEX1, API5, APMAP, APOA1, APOA2, APOB, APOBEC3G, APOBR, APOC1, APOE, APOH, APP, APPL2, APRT, ARAF, ARAP1, ARCN1, ARF1, ARF4, ARF5, ARF6, ARFGEF1, ARFIP1, ARHGAP1, ARHGAP10, ARHGAP17, ARHGAP18, ARHGAP25, ARHGAP4, ARHGAP45, ARHGAP6, ARHGDIA, ARHGDIB, ARHGEF1, ARHGEF12, ARHGEF2, ARHGEF6, ARHGEF7, ARL1, ARL6IP1, ARL6IP5, ARL8B, ARMC10, ARMC6, ARMH3, ARPC1A, ARPC1B, ARPC2, ARPC3, ARPC4, ARPC5, ARPC5L, ARRB1, ASAH1, ASAP1, ASAP2, ASL, ASMTL, ASPH, ASRGL1, ATAD3A, ATE1, ATF1, ATG3, ATG4B, ATIC, ATL1, ATL3, ATM, ATP11B, ATP1A1, ATP1B3, ATP2A2, ATP2A3, ATP2B4, ATP5F1A, ATP5F1B, ATP5F1C, ATP5F1D, ATP5IF1, ATP5ME, ATP5MG, ATP5MJ, ATP5MK, ATP5PB, ATP5PD, ATP5PF, ATP5PO, ATP6V0A1, ATP6V0A2, ATP6V0D1, ATP6V1A, ATP6V1B2, ATP6V1C1, ATP6V1D, ATP6V1E1, ATP6V1F, ATP6V1G1, ATP6V1H, ATP8A1, ATXN10, B2M, BABAM1, BAG5, BAG6, BANF1, BANK1, BASP1, BAX, BAZ1B, BCAP31, BCAT2, BCL2L1, BET1, BICD2, BID, BIN1, BIN2, BKGD, BLMH, BLOC1S1, BLVRA, BLVRB, BNIP2, BOLA2, BPNT1, BPNT2, BRD10, BRK1, BROX, BSG, BST1, BTK, BUD31, BZW1, BZW2, C1QBP, C1orf116, C2CD2L, C3, C4A, CA1, CA13, CA2, CAB39, CACYBP, CAD, CALCOCO1, CALD1, CALR, CALU, CAMK1, CAMK2D, CAMK2G, CAND1, CANX, CAPG, CAPN1, CAPN2, CAPNS1, CAPRIN1, CAPZA1, CAPZA2, CAPZB, CARS1, CASP1, CASP10, CASP3, CASP4, CASP6, CASP8, CASS4, CAST, CAT, CAVIN2, CBL, CBR1, CBX1, CBX3, CCAR1, CCAR2, CCDC6, CCDC88B, CCDC93, CCL5, CCNY, CCS, CCT2, CCT3, CCT4, CCT5, CCT6A, CCT7, CCT8, CCZ1, CD109, CD14, CD151, CD226, CD2AP, CD36, CD3E, CD4, CD44, CD46, CD47, CD48, CD55, CD74, CD84, CD9, CDC37, CDC42, CDC42BPB, CDC50A, CDK3, CDK5RAP3, CDKN2D, CDS2, CDV3, CELF2, CEP170, CERS2, CES1, CFAP20, CFAP45, CFB, CFL1, CHCHD3, CHD4, CHID1, CHKB, CHMP2A, CHMP4A, CHMP4B, CHMP5, CHORDC1, CHP1, CIRBP, CISD2, CKAP4, CKAP5, CLASP1, CLC, CLEC1B, CLIC1, CLIC4, CLINT1, CLIP1, CLIP2, CLPP, CLTA, CLTB, CLTC, CLU, CMAS, CMIP, CMPK1, CMTM5, CMTM6, CNDP2, CNN2, CNOT1, CNP, CNPY2, CNPY3, CNST, COA3, COASY, COLGALT1, COMMD1, COMT, COPA, COPB1, COPB2, COPE, COPG1, COPG2, COPS2, COPS3, COPS4, COPS6, COPS7A, COPS8, COPZ1, CORO1A, CORO1B, CORO1C, CORO7, COTL1, COX4I1, COX5A, COX5B, COX6B1, COX6C, COX7A2, COX7A2L, COX7B, COX7C, COXFA4, CPNE1, CPNE3, CPOX, CPPED1, CPSF6, CPSF7, CPT1A, CPT2, CPVL, CRAT, CRIP1, CRK, CRKL, CRLF3, CRTAP, CRYL1, CRYZ, CS, CSDE1, CSE1L, CSK, CSNK1A1, CSNK2A1, CSNK2A2, CSNK2B, CSRP1, CSTB, CSTF2, CTBP1, CTNNBL1, CTPS1, CTSA, CTSB, CTSC, CTSD, CTSG, CTSS, CTSW, CTSZ, CTTN, CUL2, CUL3, CUTA, CYB5B, CYB5R1, CYB5R3, CYBB, CYC1, CYCS, CYFIP1, CYFIP2, CYRIB, CZIB, DAAM1, DAB2, DAG1, DAP, DAPP1, DARS1, DAZAP1, DBI, DBN1, DBNL, DBT, DCPH1, DCPS, DCTD, DCTN1, DCTN2, DCTN3, DCTN4, DCTN5, DCUN1D1, DCXR, DDAH2, DDB1, DDOST, DDRGK1, DDT, DDX1, DDX17, DDX18, DDX19B, DDX23, DDX39A, DDX39B, DDX3X, DDX46, DDX5, DDX6, DECR1, DEF6, DEK, DENND3, DENND4C, DENR, DERA, DGKA, DGKZ, DGLUCY, DHRS4, DHRS7, DHRS7B, DHX15, DHX9, DIABLO, DIAPH1, DLAT, DLD, DLST, DMTN, DNAJA1, DNAJA2, DNAJB1, DNAJB11, DNAJB2, DNAJC10, DNAJC13, DNAJC3, DNAJC7, DNAJC8, DNAJC9, DNM1, DNM1L, DNM2, DNM3, DNPEP, DOCK10, DOCK11, DOCK2, DOCK8, DOK1, DOK2, DOK3, DPM1, DPP3, DPP7, DPY30, DPYD, DPYSL2, DRG1, DRG2, DSTN, DTD1, DTX3L, DTYMK, DUSP3, DUT, DYNC1H1, DYNC1LI1, DYNLL2, DYNLRB2, ECE1, ECH1, ECHDC1, ECHS1, ECI1, ECI2, ECPAS, EDC4, EEA1, EEF1B2, EEF1D, EEF1E1, EEF1G, EEF2, EEFSEC, EFEMP1, EFHD2, EFTUD2, EGF, EHBP1L1, EHD1, EHD3, EHD4, EIF1, EIF1AX, EIF2A, EIF2AK2, EIF2B1, EIF2S1, EIF2S2, EIF2S3, EIF3A, EIF3B, EIF3C, EIF3D, EIF3E, EIF3F, EIF3G, EIF3H, EIF3I, EIF3J, EIF3K, EIF3L, EIF3M, EIF4A1, EIF4A2, EIF4A3, EIF4B, EIF4E, EIF4G1, EIF4G2, EIF4G3, EIF4H, EIF5, EIF5A, EIF5B, EIF6, ELANE, ELAVL1, ELMO1, ELOB, ELOC, ELOVL7, EMC1, EMC2, EMD, EMILIN1, EML2, EML3, EML4, ENDOD1, ENO1, ENO2, ENOPH1, ENPP4, EPB41, EPHX2, EPRS1, EPS15, EPS15L1, ERAP1, ERBIN, ERGIC1, ERH, ERLIN1, ERLIN2, ERO1A, ERP29, ERP44, ESAM, ESD, ESYT1, ESYT2, ETF1, ETFA, ETFB, ETFDH, ETHE1, EVI2B, EVL, EWSR1, EXOC1, EXOC3L4, EXOC4, EXOC5, EXOC7, EXOC8, EXOSC7, EZR, F11R, F13A1, F5, FABP5, FAF1, FAF2, FAH, FAM114A2, FAM120A, FAM162A, FAM91A1, FARSA, FARSB, FASN, FBL, FBP1, FCER1G, FCGR2A, FCN1, FDPS, FEN1, FERMT3, FES, FGA, FGB, FGD3, FGFR1OP2, FGG, FGR, FH, FHIP2A, FHL1, FHOD1, FIS1, FKBP15, FKBP1A, FKBP2, FKBP3, FKBP4, FKBP5, FKBP8, FLII, FLNA, FLNB, FLOT1, FLOT2, FMNL1, FMR1, FN1, FN3K, FN3KRP, FNBP1, FNTA, FRMD4B, FRYL, FSTL1, FTH1, FTL, FUBP1, FUT8, FXN, FXR1, FYB1, FYN, G3BP1, G6PD, GABPA, GAK, GALK1, GALK2, GALM, GANAB, GAPDH, GAPVD1, GAR1, GART, GAS2L1, GATD1, GATD3, GBE1, GBF1, GBP1, GBP2, GC, GCA, GCDH, GCLM, GCN1, GDI1, GDI2, GET3, GFPT1, GFUS, GGA1, GGACT, GGCT, GGH, GID8, GIGYF2, GIMAP1, GIMAP4, GIMAP7, GIMAP8, GIT1, GIT2, GK, GK2, GLB1, GLG1, GLIPR2, GLO1, GLOD4, GLRX, GLRX3, GLRX5, GLS, GLTP, GLUD1, GLYR1, GM2A, GMFB, GMFG, GMPPA, GMPPB, GMPR, GMPR2, GMPS, GNA13, GNAI2, GNAI3, GNAQ, GNAS, GNAZ, GNB1, GNB2, GNB4, GNB5, GNG11, GNL1, GNLY, GNS, GOLGA3, GOLGB1, GOLPH3, GOT1, GOT2, GP1BA, GP1BB, GP5, GP6, GP9, GPD1L, GPD2, GPI, GPS1, GPSM3, GPX1, GPX4, GRAP2, GRB2, GRHPR, GRIPAP1, GRK2, GRPEL1, GSDMD, GSPT1, GSR, GSS, GSTK1, GSTM1, GSTM2, GSTM3, GSTO1, GSTP1, GTF2I, GTPBP1, GTPBP2, GUCY1A1, GUCY1B1, GUSB, GYG1, GYS1, GZMA, GZMH, H1-10, H1-2, H1-3, H1-4, H1-5, H2AX, H2AZ2, H3-3A, H4C1, HACD3, HACD4, HADH, HADHA, HADHB, HAGH, HARS1, HBA1, HBB, HBD, HBS1L, HCFC1, HCK, HCLS1, HDAC1, HDAC6, HDDC3, HDGF, HDHD2, HEATR5B, HEBP1, HEBP2, HECTD3, HEXA, HEXB, HGH1, HGS, HIBADH, HIBCH, HIF1AN, HINT1, HINT2, HINT3, HK1, HK3, HLA-A, HLA-B, HLA-C, HLA-DPA1, HLA-DRA, HLA-E, HLA-F, HMGA1, HMGB1, HMGB2, HMGCL, HMGN2, HMGN4, HNRNPA0, HNRNPA1, HNRNPA2B1, HNRNPA3, HNRNPAB, HNRNPC, HNRNPD, HNRNPDL, HNRNPF, HNRNPH1, HNRNPH2, HNRNPH3, HNRNPL, HNRNPM, HNRNPR, HNRNPU, HNRNPUL1, HNRNPUL2, HOOK3, HP, HP1BP3, HPCAL1, HPRT1, HPSE, HRG, HSD17B10, HSD17B11, HSD17B12, HSD17B4, HSD17B8, HSDL1, HSDL2, HSP90AA1, HSP90AB1, HSP90B1, HSPA1A, HSPA4, HSPA5, HSPA8, HSPA9, HSPB1, HSPD1, HSPE1, HSPH1, HTATIP2, HTT, HUWE1, HYOU1, IAH1, IARS1, IARS2, IBA57, ICAM2, ICAM3, IDE, IDH1, IDH2, IDH3A, IDH3B, IFI16, IFI30, IFI35, IGF2R, IGL, IGLL5, IKBKB, IKBKG, IL16, ILF2, ILF3, ILK, ILKAP, IMMT, IMPA1, IMPDH2, INF2, INPP4B, INPP5B, INPP5D, INPP5K, INPPL1, IPO5, IPO7, IPO9, IQGAP1, IQGAP2, IRAG1, IRAK3, ISG20, ISOC1, IST1, ITGA2, ITGA2B, ITGA6, ITGAL, ITGAM, ITGB1, ITGB2, ITGB3, ITGB5, ITIH4, ITPA, ITPR1, ITPR2, ITSN2, IVD, JAGN1, JAK1, JAK3, JAM3, KALRN, KARS1, KCNAB2, KCTD12, KGD4, KHDRBS1, KHSRP, KIAA0513, KIF13B, KIF2A, KIF5B, KLC1, KMT2A, KPNA1, KPNA3, KPNA4, KPNB1, KTN1, KYAT3, LACTB, LAMP1, LAMP2, LAMTOR1, LAMTOR2, LAMTOR5, LANCL1, LAP3, LARP1, LARS1, LASP1, LBR, LCK, LCP1, LCP2, LDHA, LDHB, LDLRAP1, LGALS1, LGALS3, LGALS3BP, LGALS8, LGALSL, LIMA1, LIMS1, LMAN1, LMAN2, LMNA, LMNB1, LMNB2, LNPEP, LONP1, LPCAT1, LPCAT3, LPXN, LRBA, LRCH4, LRPPRC, LRRC47, LRRC57, LRRC59, LRRC8D, LRRFIP1, LRRFIP2, LSM2, LSM3, LSM8, LSP1, LTA4H, LTBP1, LUC7L2, LUC7L3, LY6G6F, LYN, LYPLA1, LYPLA2, LYPLAL1, LYST, LYZ, LZIC, M6PR, MACF1, MACROH2A1, MADD, MAGED2, MAGT1, MAN2A1, MAN2A2, MAN2B1, MANF, MAOB, MAP1A, MAP1S, MAP2K1, MAP2K2, MAP2K3, MAP2K4, MAP4, MAP4K2, MAPK1, MAPK14, MAPK3, MAPKAPK2, MAPKAPK3, MAPRE1, MAPRE2, MAT2A, MAT2B, MATR3, MAVS, MBNL1, MCCC2, MCM2, MCM7, MCTS1, MCU, MDH1, MDH2, ME1, ME2, MECP2, MESD, METAP1, METAP2, MFN2, MGLL, MGST3, MICAL1, MICOS13, MICU1, MIF, MINDY1, MIX23, MLEC, MMRN1, MMS19, MMUT, MNDA, MOB1A, MOB2, MOB4, MOGS, MOSPD2, MPI, MPO, MPP1, MPRIP, MPST, MPV17, MRE11, MRI1, MRPL12, MRPL49, MRPL9, MRPS27, MSH2, MSI2, MSN, MT-CO2, MTA2, MTAP, MTCH2, MTDH, MTHFD1, MTMR12, MTOR, MTPN, MTREX, MTSS1, MVP, MYCBP, MYDGF, MYG1, MYH9, MYL12A, MYL6, MYL9, MYLK, MYO18A, MYO1C, MYO1F, MYO1G, MYO5A, MYO9B, NAA10, NAA15, NAA50, NAAA, NACA, NAE1, NAGK, NAMPT, NANS, NAP1L4, NAPA, NAPG, NAPRT, NARS1, NASP, NAXE, NBEAL2, NCF1, NCF2, NCF4, NCK1, NCK2, NCKAP1, NCKAP1L, NCKIPSD, NCSTN, NDUFA10, NDUFA13, NDUFA2, NDUFA5, NDUFA6, NDUFA7, NDUFA8, NDUFA9, NDUFAB1, NDUFB1, NDUFB10, NDUFB4, NDUFB5, NDUFB9, NDUFS1, NDUFS2, NDUFS3, NDUFS4, NDUFS5, NDUFS7, NDUFS8, NDUFV1, NDUFV2, NEDD8, NEK9, NENF, NEXN, NFATC3, NFKB1, NGLY1, NHERF1, NHLRC2, NHP2, NIBAN1, NID1, NID2, NIF3L1, NIPSNAP1, NIPSNAP2, NIPSNAP3A, NIT2, NLRX1, NME2, NMI, NMT1, NNT, NOLC1, NOMO2, NONO, NOP56, NOP58, NPC2, NPEPPS, NPLOC4, NPM1, NQO2, NRAS, NRBP1, NRDC, NSF, NSFL1C, NSUN2, NT5C, NT5C2, NT5C3A, NTPCR, NUBP2, NUCB1, NUCB2, NUCLEOLIN, NUDC, NUDCD2, NUDT2, NUDT21, NUDT3, NUDT5, NUMA1, NUP160, NUP210, NUP54, NUP62, NUP93, NUTF2, OAS2, OCIAD1, OGA, OGDH, OGFR, OGT, OLA1, OPA1, OPTN, OSBP, OSBPL8, OSTF1, OTUB1, OTULIN, OXCT1, OXR1, OXSR1, P3H1, P4HB, PA2G4, PABPC1, PABPN1, PACS1, PACSIN2, PADI4, PAFAH1B1, PAFAH1B2, PAFAH1B3, PAICS, PAIP1, PAK2, PAPSS1, PARK7, PARP1, PARP14, PARVB, PARVG, PAXX, PBDC1, PCBP1, PCBP2, PCCA, PCCB, PCK2, PCMT1, PCNA, PCNP, PCSK6, PCYOX1, PCYOX1L, PDAP1, PDCD10, PDCD4, PDCD6, PDCD6IP, PDE12, PDE3A, PDE5A, PDGFA, PDHA1, PDHB, PDHX, PDIA3, PDIA4, PDIA5, PDIA6, PDK1, PDK3, PDLIM1, PDLIM5, PDLIM7, PDP1, PDS5A, PDS5B, PDXK, PEA15, PEBP1, PECAM1, PEF1, PEPD, PF4, PF4V1, PFAS, PFDN1, PFDN4, PFDN5, PFDN6, PFKL, PFKP, PFN1, PGAM1, PGAM5, PGD, PGK1, PGLS, PGM1, PGM2, PGP, PGRMC1, PGRMC2, PHB1, PHB2, PHGDH, PHKB, PHKG2, PHPT1, PI4KA, PICALM, PIK3CD, PIK3CG, PIK3R1, PIN1, PIP4K2A, PIP4K2C, PITHD1, PITPNA, PITPNB, PKHD1L1, PKM, PKN1, PLA2G4A, PLAA, PLBD1, PLCB2, PLCB3, PLCG2, PLEC, PLEK, PLEKHO2, PLG, PLIN3, PLP2, PLPBP, PLS3, PLXDC2, PLXNB2, PMPCA, PMPCB, PMVK, PNKD, PNP, PNPLA6, POLR2A, POLR2B, POR, POTEJ, PPA1, PPA2, PPBP, PPCS, PPIA, PPIB, PPID, PPIF, PPIL3, PPM1A, PPM1F, PPM1G, PPME1, PPP1CA, PPP1CB, PPP1CC, PPP1R12A, PPP1R14A, PPP1R18, PPP1R7, PPP1R9B, PPP2CA, PPP2R1A, PPP2R2A, PPP3CA, PPP3R1, PPP5C, PPP6C, PPP6R1, PPP6R3, PRAF2, PRCP, PRDX1, PRDX2, PRDX3, PRDX4, PRDX5, PRDX6, PREP, PRF1, PRKAB1, PRKACA, PRKACB, PRKAG1, PRKAR1A, PRKAR2A, PRKAR2B, PRKCA, PRKCB, PRKCD, PRKCQ, PRKCSH, PRKD2, PRKDC, PRKG1, PRMT1, PRMT5, PRNP, PROS1, PRPF19, PRPF40A, PRPF6, PRPF8, PRPS1, PRPS2, PRPSAP1, PRPSAP2, PRRC1, PRTFDC1, PRTN3, PRUNE1, PRXL2B, PSAP, PSIP1, PSMA1, PSMA2, PSMA3, PSMA4, PSMA5, PSMA6, PSMA7, PSMB1, PSMB10, PSMB2, PSMB3, PSMB4, PSMB6, PSMB7, PSMB8, PSMB9, PSMC1, PSMC2, PSMC3, PSMC4, PSMC5, PSMC6, PSMD1, PSMD10, PSMD11, PSMD12, PSMD13, PSMD14, PSMD2, PSMD3, PSMD4, PSMD5, PSMD6, PSMD7, PSMD8, PSMD9, PSME1, PSME2, PSME3, PSMF1, PSPC1, PSTPIP1, PSTPIP2, PTBP1, PTER, PTGES2, PTGES3, PTGS1, PTK2, PTK2B, PTMA, PTP4A2, PTPA, PTPN1, PTPN11, PTPN12, PTPN18, PTPN6, PTPN7, PTPRC, PTPRCAP, PTPRJ, PTRHD1, PTTG1IP, PUDP, PUF60, PURA, PURB, PVALB, PXN, PYCARD, PYGB, PYGL, QDPR, QNG1, RAB10, RAB11B, RAB11FIP1, RAB11FIP3, RAB14, RAB18, RAB1A, RAB1B, RAB21, RAB27A, RAB27B, RAB2A, RAB30, RAB31, RAB32, RAB35, RAB37, RAB3D, RAB3GAP1, RAB3GAP2, RAB4A, RAB4B, RAB5B, RAB5C, RAB6A, RAB6B, RAB7A, RAB8A, RAB8B, RABEP1, RABGAP1, RABGAP1L, RABL6, RAC1, RAC2, RACK1, RAD21, RAD23A, RAD23B, RAE1, RALB, RALY, RAN, RANBP1, RANBP2, RANGAP1, RAP1B, RAP1GAP2, RAP1GDS1, RAP2B, RARRES2, RARS1, RASA1, RASA2, RASA3, RASAL3, RASGRP2, RBBP4, RBM12, RBM14, RBM15, RBM17, RBM25, RBM39, RBM8A, RBMX, RCC1, RCC2, RCN2, RCSD1, RDH11, RDX, RECQL, REEP5, RELA, RELCH, RENBP, RFLNB, RGCC, RGS10, RGS18, RGS6, RHEB, RHOA, RHOC, RHOF, RHOG, RHOT1, RHOT2, RIC8A, RIN3, RIPK1, RIPOR2, RMDN1, RNASEH2A, RNASEL, RNASET2, RNF213, RNH1, RNPEP, RO60, ROCK1, ROCK2, RP2, RPA1, RPA3, RPE, RPIA, RPL10, RPL10A, RPL11, RPL12, RPL13, RPL13A, RPL14, RPL15, RPL17, RPL18, RPL18A, RPL19, RPL21, RPL22, RPL23, RPL23A, RPL24, RPL26, RPL27, RPL27A, RPL28, RPL3, RPL30, RPL31, RPL32, RPL34, RPL38, RPL4, RPL5, RPL6, RPL7, RPL7A, RPL8, RPL9, RPLP0, RPLP1, RPLP2, RPN1, RPN2, RPRD1B, RPS10, RPS11, RPS12, RPS13, RPS14, RPS15, RPS15A, RPS16, RPS17, RPS18, RPS19, RPS2, RPS20, RPS21, RPS23, RPS24, RPS25, RPS27A, RPS28, RPS3, RPS3A, RPS4X, RPS5, RPS6, RPS6KA1, RPS6KA3, RPS7, RPS8, RPS9, RPSA, RRAS, RRBP1, RSU1, RTCA, RTCB, RTN1, RTN2, RTN3, RTN4, RTRAF, RUFY1, RUVBL1, RUVBL2, S100A10, S100A11, S100A12, S100A4, S100A6, S100A8, S100A9, SACM1L, SAE1, SAFB, SAMHD1, SAMM50, SAP18, SAR1A, SARNP, SART3, SASH3, SBDS, SBF1, SCAMP2, SCAMP3, SCCPDH, SCFD1, SCP2, SCPEP1, SCYL1, SCYL2, SDCBP, SDF2L1, SDHA, SDHB, SEC11A, SEC13, SEC22B, SEC23A, SEC23B, SEC23IP, SEC24A, SEC24B, SEC24C, SEC31A, SEC61A1, SEC62, SELENOH, SELL, SELP, SEMA4D, SERBP1, SERPINA1, SERPINA3, SERPINB1, SERPINB10, SERPINB6, SERPINB8, SERPINB9, SERPINE1, SERPINE2, SERPINH1, SET, SF1, SF3A1, SF3A2, SF3A3, SF3B1, SF3B2, SF3B3, SF3B4, SF3B5, SF3B6, SFPQ, SFXN1, SFXN3, SGTA, SGTB, SH3BGRL, SH3BGRL2, SH3BGRL3, SH3BP1, SH3GL1, SH3GLB1, SH3GLB2, SH3KBP1, SHMT2, SIRPB1, SIRT2, SKAP1, SKAP2, SKIC3, SKIC8, SKP1, SLAIN2, SLC25A1, SLC25A11, SLC25A12, SLC25A13, SLC25A20, SLC25A24, SLC25A3, SLC25A5, SLC25A6, SLC27A4, SLC2A3, SLC35A4, SLC3A2, SLC44A1, SLC44A2, SLC4A1, SLC9A9, SLFN14, SLFN5, SLK, SLMAP, SMAD2, SMAP2, SMARCA5, SMARCC2, SMARCD2, SMARCE1, SMC1A, SMC3, SMCHD1, SMDT1, SMS, SMU1, SNAP23, SNAP29, SNAPIN, SNCA, SND1, SNRNP200, SNRNP70, SNRPA, SNRPA1, SNRPB, SNRPB2, SNRPD1, SNRPD2, SNRPD3, SNRPE, SNRPG, SNTB1, SNU13, SNX1, SNX12, SNX17, SNX2, SNX27, SNX3, SNX5, SNX6, SNX9, SOD1, SOD2, SON, SORD, SP100, SPAG9, SPARC, SPCS2, SPCS3, SPECC1, SPTA1, SPTAN1, SPTB, SPTBN1, SPTLC1, SQOR, SRC, SRGN, SRI, SRP14, SRP72, SRP9, SRPRA, SRPRB, SRRT, SRSF1, SRSF10, SRSF11, SRSF2, SRSF3, SRSF6, SRSF7, SRSF9, SSB, SSBP1, SSR1, SSR4, SSRP1, ST13, STAG2, STAM2, STAT1, STAT2, STAT3, STAT5B, STAT6, STIM1, STING1, STIP1, STK10, STK24, STK26, STK38, STK39, STK4, STMN1, STOM, STOML2, STON2, STRAP, STRIP1, STRN, STRN4, STT3A, STT3B, STX11, STX12, STX18, STX4, STX7, STXBP2, STXBP3, STXBP5, SUB1, SUCLA2, SUCLG1, SUCLG2, SUGT1, SULT1A1, SULT1A4, SUMF2, SUMO2, SUN2, SURF4, SUSD1, SWAP70, SYK, SYMPK, SYNE1, SYNGR2, SYTL4, TAB1, TACC1, TAF15, TAGLN2, TALDO1, TANGO2, TAOK1, TAOK3, TAP1, TAP2, TAPBP, TARDBP, TARS1, TBC1D10B, TBC1D13, TBC1D15, TBC1D23, TBC1D9B, TBCA, TBCB, TBCD, TBCE, TBXAS1, TC2N, TCEA1, TCERG1, TCIRG1, TCOF1, TCP1, TDRP, TECR, TES, TESC, TEX10, TEX264, TF, TFAM, TFRC, TGFB1, TGFB1I1, THBS1, THEMIS2, THOC2, THRAP3, THUMPD1, TIMM44, TIMM50, TIMM9, TIMP1, TIPE2, TIPRL, TJP2, TKFC, TKT, TLN1, TLN2, TM9SF2, TM9SF4, TMBIM1, TMED10, TMED2, TMED7, TMED8, TMED9, TMEM109, TMEM205, TMEM43, TMEM63A, TMOD3, TMPO, TMSB4X, TMT1A, TMX1, TMX3, TNFAIP8, TNPO1, TNPO3, TOLLIP, TOM1, TOM1L2, TOMM20, TOMM22, TOMM34, TOMM6, TOMM70, TOP1, TOP2B, TOR1A, TOR1AIP1, TOR4A, TPD52, TPD52L2, TPI1, TPM3, TPM4, TPMT, TPP1, TPP2, TPR, TPRKB, TPT1, TRA2B, TRAF3IP3, TRAP1, TRAPPC3, TRAPPC4, TREML1, TRIM21, TRIM25, TRIM28, TRIM58, TRIP10, TRIR, TRMT112, TRPC6, TSC22D3, TSC22D4, TSG101, TSLIG3B, TSN, TSNAX, TSPAN14, TSPAN33, TSPO, TST, TSTD1, TTC27, TTLL12, TTR, TUBA4A, TUBA8, TUBB, TUBB1, TUBB4B, TUBB8, TUFM, TWF2, TXN, TXNDC12, TXNDC17, TXNDC5, TXNL1, TXNRD1, TXNRD2, TYMP, U2AF1, U2AF2, UACA, UBA1, UBA2, UBA3, UBA5, UBA6, UBA7, UBAC1, UBAP1, UBASH3B, UBE2D2, UBE2F, UBE2G1, UBE2H, UBE2I, UBE2J1, UBE2K, UBE2L3, UBE2L6, UBE2M, UBE2N, UBE2O, UBE2V1, UBE3A, UBE3C, UBE4A, UBL4A, UBLCP1, UBR4, UBTF, UBXN6, UCHL3, UCHL5, UFC1, UFD1, UFL1, UGGT1, UGP2, UMPS, UNC13D, UNC45A, UPF1, UQCRB, UQCRC1, UQCRC2, UQCRFS1, UQCRQ, UROD, USO1, USP14, USP15, USP24, USP4, USP47, USP5, USP7, USP9X, UTRN, VAMP3, VAMP7, VAMP8, VAPA, VAPB, VARS1, VASP, VAT1, VAV1, VAV3, VBP1, VCL, VCP, VDAC1, VDAC2, VDAC3, VEGFC, VIM, VPS11, VPS13A, VPS13C, VPS16, VPS18, VPS25, VPS26B, VPS29, VPS33A, VPS33B, VPS35, VPS39, VPS45, VPS4A, VPS4B, VSIR, VTA1, VTN, VWA5A, VWF, WARS1, WAS, WASF2, WASHC4, WBP2, WDFY1, WDFY4, WDR1, WDR11, WDR18, WDR36, WDR37, WDR44, WIPI2, WNK1, XPNPEP1, XPO1, XPO7, XRCC5, XRCC6, XRN2, YARS1, YES1, YKT6, YWHAB, YWHAE, YWHAG, YWHAH, YWHAQ, YWHAZ, YY1, ZAP70, ZC3HAV1, ZMPSTE24, ZNF841, ZYX, ZZEF1

Column: MDS-37-1004-s002.xlsx-Sheet2-Unnamed_1
Caption: ZC3HAV1 (DEPs and DPPs disclosed for data mining in Supporting Information Tables S5 and **S6**)  Table S6  Click here for additional data file
Genes (23): ARHGEF4, BCLAF1, BIN2, BUD13, CDK7, EIF3D, EXOC2, FKBP15, FYN, GARRE1, LSP1, MADD, MCM2, MPHOSPH8, MTDH, MYCBP2, PRKAR2B, SNTB1, SRRM2, TRIP12, USP24, VIM, ZC3HAV1
